Paper: PMC3224112
Gene lists read by software from the paper's tables and supplementary files (Rummagene). Names were converted to human gene symbols, whatever the organism studied; row order is not kept.

Column: 1471-2148-11-162-S4.XLS-Sheet1-Unnamed_3
Caption: each gene (29 partitions); and first, second and third codon position for each gene (**4**)  Additional file 4Models of sequence evolution. Models of sequence evolution for different data partitions as suggested by MrModeltest  Click here for file
Genes (12): MT-ATP6, MT-ATP8, MT-CO1, MT-CO2, MT-CO3, MT-ND1, MT-ND2, MT-ND3, MT-ND4, MT-ND4L, MT-ND5, MT-ND6
